Paper: PMC12347398
Source: Rummagene, which extracts columns of genes from supplementary tables. Genes are given as human symbols even where the study used another organism, and not in the table's order.

Column: jcm-14-05353.nxml-Table_5-Gene
Genes (15): AIRE ATM BLNK BTK CYBB DOCK8 FAS NBN NLRP3 SERPING1 STAT1 STAT3 TBX1 TLR3 WAS
